Paper: PMC11176332
Gene lists read by software from the paper's tables and supplementary files (Rummagene). Names were converted to human gene symbols, whatever the organism studied; row order is not kept.

Column: 41467_2024_49480_MOESM6_ESM.xlsx-Suppl_Fig_8-Unnamed_2
Genes (89): ITIH4 APOB FGG ADH5 NAP1L4 APOH C8B CAMP AP2A1 APOM APOC4 SAA4 PLG POTEI C4BPA F13B PLTP C1S AMBP C9 APCS C1QA KRT2 C8G TSKU ECM1 C6 F2 C4B RAP1B FCN3 HPR KRT6A C1QC C3 DBI APOL1 ITGA6 HSPB1 FGA SERPINC1 SHBG KNG1 HP FGB A2M PPP2R1A APOA2 CCDC126 VTN SERPING1 PFN1 APOC2 HRG ALB FN1 APOD CFP C1R TF CD5L APOC3 APOA4 GC IGFALS PON1 SAA1 C1QB GSN LUM LBP JCHAIN SERPINA1 CFH KRT10 TTR APOA1 CLU HPX HABP2 ITIH2 LDHA KRT9 C4A C7 APOA5 ACTBL2 APOE F13A1
